Source: Rummagene, which extracts columns of genes from supplementary tables. Genes are given as human symbols even where the study used another organism, and not in the table's order.

Genes (29): LIN9, NUF2, ANKRD46, GNB4, MYBL2, NDRG1, BUB1, GABRP, SPINT2, CHEK1, GPHRA, GBA1, VPS45, MRPL13, EMC2, PFKP, FANCL, KIFC1, TTK, ING4, DTL, RHNO1, CT83, FOXM1, BUB1B, PRKDC, RAD21, PSMD4, S100A9
Column: 41467_2018_3283_MOESM13_ESM.xlsx-Supplementary_Data_11-Cell_Line
Caption: data12 found concordance between our siRNA NPI scores and the zGARP shRNA scores for **11**  Supplementary Data 11

Genes (196): BUB1, KRTCAP2, CDK5, FBXO32, NIPSNAP2, CREB3L4, MRPL15, SHC4, TFCP2L1, PLK4, RAD21, SPINT2, EPRS1, DTL, CPSF3, WASHC5, MGST3, CTSK, MAL2, MYBL1, QRSL1, TYW2, IL12RB2, SEC61G, LACTB2, H2AC20, RFC4, NDRG1, SLC25A32, BUB1B, ZNF706, PDSS1, SPP1, YWHAZ, VPS45, DERL1, COX20, TM7SF3, ADGRG6, H3C14, TSEN15, RHNO1, PFKP, LIN9, SLC50A1, MCMDC2, PDIA5, FZD6, RGS4, AARD, PHF20L1, ZNF713, GBA1, PTP4A3, CHEK1, EXT1, GSDMC, UBE2T, CPLANE1, GABRP, PSMD4, RMDN1, H3C15, MYB, TJP3, MTBP, ATAD2, APH1A, VIRMA, S100A1, FANCL, POLR2K, RAD54B, LY6E, CENPF, MTERF3, GNB4, S100A9, SCYL3, PREP, NRBP2, ARV1, ZNF572, OTUD6B, NTAQ1, FIRRM, CT83, SELENBP1, NCAPG2, EGFR, DECR1, NIPAL2, VPS13B, ANKRD46, GPHRB, PTPRC, ART3, TATDN3, SMIM19, UBE2C, SLAMF6, PIK3C2B, IQGAP3, S100A8, MCM4, MSH2, HORMAD1, SLAMF7, MYC, NEK2, NCAPD2, IFTAP, RDH10, TATDN1, RAD51AP1, SDHC, PLCH1, FH, KIF14, TMEM14A, OAS1, CTSS, TARBP1, ANKMY2, EZH2, MED30, DARS2, NSMCE2, ARMC1, MYBL2, FAM91A1, SMYD2, TMEM65, DHTKD1, DPY19L4, NPL, MRPL13, MELK, TSNAX, TAF2, TMCO1, NUDCD1, RBIS, MASTL, BZW2, MMP15, DSCC1, SLAMF8, MCM10, STMN1, SULF1, PIGK, PTK2, CPNE3, NDUFB9, NCSTN, BABAM1, TTK, SYK, PABPC1, RRM1, ING4, AGT, GGH, TYMS, PRR15L, INTS7, EXO1, RGS1, PROM1, POP4, UTP23, NUF2, PARN, DCAF13, GLMP, IKBKB, TPX2, UGT8, FOXM1, RBL1, S100A7A, TOP1MT, C8orf76, LANCL2, S100A7, ESRP1, ANLN, EMC2, ACOT13, PRAME, ELF5, ANP32E, ASPM, SQLE, H3C13
Column: 41467_2018_3283_MOESM5_ESM.xlsx-Supplementary_Data_3-EnsembleGeneID
Caption: amplified in >10% of TNBCs with a gene copy number/gene expression correlation (r2 > 0.**3**)  Supplementary Data 3

Genes (205): ING4, ANKMY2, TTK, TSNAX, LANCL2, PLCH1, TFCP2L1, TMEM65, SPP1, PABPC1, CPSF3, SHC4, ZNF713, NEK2, GPHRA, CPLANE1, FIRRM, GSDMC, AGT, RBL1, TM7SF3, NUDCD1, DHTKD1, COX20, MRPS17, BUB1B, PRKDC, SCNM1, SYK, CT83, ZNF572, STMN1, PIGK, S100A1, OAS1, SPINT2, RRM1, VIRMA, MCMDC2, PTK2, GLMP, MYC, TAF2, PRAME, MMP15, NDRG1, TOP1MT, BZW2, IFTAP, MELK, TPX2, POLR2K, SCYL3, S100A7A, MTERF3, NTAQ1, RAD51AP1, EZH2, RFC4, WASHC5, CTSK, PROM1, HORMAD1, RGS1, PHF20L1, CPNE3, ELF5, CDK5, RAD54B, PDSS1, RDH10, MYBL1, TYW2, NIPSNAP2, OTUD6B, QRSL1, SMIM19, VPS13B, ATAD2, INTS7, PDIA5, ANP32E, UGT8, GNB4, FZD6, H2AC20, DECR1, NCAPD2, MGST3, KIFC1, EMC2, PARN, CREB3L4, SLC50A1, MSH2, KIF14, SEC61G, UBE2C, RAD21, PFKP, TSEN15, FH, SLC6A14, APH1A, EGFR, ARMC1, ADGRG6, H3C14, IKBKB, EXT1, IQGAP3, KRTCAP2, PREP, SMYD2, MCM4, ACOT13, ANLN, SELENBP1, MRPL15, SLAMF7, ZNF706, NUF2, SLAMF8, CTSS, SDHC, GABRP, FOXM1, FAM91A1, LIN9, MASTL, MYB, AARD, CHEK1, DCAF13, MMP12, SQLE, FBXO32, FANCL, TATDN1, TATDN3, DSCC1, EXO1, MED30, ESRP1, RGS4, MAL2, POP4, EPRS1, NRBP2, MTBP, S100A8, NCAPG2, GGH, UTP23, H3C15, SLC25A32, NCSTN, TYMS, RHNO1, ZNF260, NDUFB9, PIK3C2B, BABAM1, PSMD4, RBIS, PRR15L, NIPAL2, NSMCE2, S100A9, GPHRB, MIA, DARS2, CENPF, SLAMF6, BUB1, LY6E, ASPM, DERL1, RMDN1, ARV1, DTL, H3C13, UBE2T, VPS45, MCM10, ANKRD46, TMEM14A, TARBP1, NPL, SULF1, IL12RB2, MYBL2, YWHAZ, ART3, LACTB2, PLK4, TMCO1, S100A7, PTPRC, C8orf76, PTP4A3, DPY19L4, TJP3, MRPL13, GBA1
Column: 41467_2018_3283_MOESM5_ESM.xlsx-Supplementary_Data_3-GeneSymbol
Caption: amplified in >10% of TNBCs with a gene copy number/gene expression correlation (r2 > 0.**3**)  Supplementary Data 3

Genes (120): GGH, FBXO32, DSCC1, ESRP1, SLC25A32, CDK5, EZH2, SELENBP1, S100A7, SLC50A1, CENPF, GABRP, RAD21, NCAPG2, KRTCAP2, MYC, RHNO1, OTUD6B, SDHC, NUDCD1, CT83, GNB4, DPY19L4, PRKDC, APH1A, TMCO1, FANCL, PDSS1, S100A7A, GPHRA, YWHAZ, UBE2C, MAL2, CPNE3, MELK, ELF5, FIRRM, TMEM65, FOXM1, PFKP, PTPRC, TAF2, CTSS, KIFC1, TTK, LY6E, BUB1, MYBL1, LANCL2, ANKMY2, ZNF260, MGST3, NDUFB9, STMN1, TM7SF3, FH, MCM10, WASHC5, ART3, LIN9, S100A8, GSDMC, IKBKB, SHC4, NUF2, EGFR, RGS1, SULF1, MSH2, ASPM, EXT1, PREP, PHF20L1, TOP1MT, NCAPD2, COX20, NIPSNAP2, GBA1, RDH10, KIF14, CPLANE1, CTSK, DECR1, NDRG1, SPINT2, VPS45, BUB1B, RGS4, INTS7, ARMC1, DARS2, IQGAP3, ARV1, MRPL13, DERL1, GLMP, EXO1, NRBP2, PABPC1, NIPAL2, SCYL3, ADGRG6, ANKRD46, SCNM1, MCMDC2, DTL, PLCH1, TMEM14A, MYBL2, MMP12, PSMD4, CHEK1, MTBP, DCAF13, DHTKD1, TYMS, IL12RB2, S100A9, EMC2, ING4
Column: 41467_2018_3283_MOESM10_ESM.xlsx-Supplementary_Data_8-LOT_1; 41467_2018_3283_MOESM6_ESM.xlsx-Supplementary_Data_4-Primary_Functional_Validation_Gene_List_n_120
Caption: dividing cells. Primary validation revealed 64 potential tumor addiction genes (Supplementary Datas 4 and **8**)  Supplementary Data 8

Genes (40): FANCL, SEC61G, CPLANE1, TOP1MT, SLC25A32, NRBP2, DCAF13, GBA1, LANCL2, NCAPG2, SPINT2, ANKMY2, NIPSNAP2, PREP, S100A1, NCAPD2, FBXO32, IKBKB, PABPC1, MYC, EXT1, PDSS1, DERL1, PTK2, MYB, MASTL, PTP4A3, KIFC1, PRKDC, ZNF260, OTUD6B, NUDCD1, ANKRD46, CDK5, MYBL1, TMEM65, YWHAZ, RAD21, ING4, RHNO1
Column: 41467_2018_3283_MOESM6_ESM.xlsx-Supplementary_Data_4-Copy_Number_Dependent_Gene_Expression_Anlysis_n_40
Caption: correlated elevated gene expression in the first approach there was a substantial overlap with **4**  Supplementary Data 4

Genes (45): INTS7, S100A7A, EZH2, BUB1B, ELF5, GNB4, CTSS, PTPRC, PFKP, SULF1, RGS4, ARV1, BUB1, GSDMC, CTSK, GABRP, NDRG1, SCYL3, RDH10, SLC50A1, TTK, S100A9, MCMDC2, RGS1, MELK, STMN1, MYBL2, SELENBP1, S100A8, ART3, CPNE3, NIPAL2, ASPM, CT83, ADGRG6, IL12RB2, S100A7, MMP12, DPY19L4, SHC4, CHEK1, PLCH1, DECR1, TMCO1, TYMS
Column: 41467_2018_3283_MOESM6_ESM.xlsx-Supplementary_Data_4-Gene_Expression_Driven_Analysis_n_45
Caption: correlated elevated gene expression in the first approach there was a substantial overlap with **4**  Supplementary Data 4

Genes (45): COX20, EXO1, MSH2, APH1A, TM7SF3, PHF20L1, ESRP1, MGST3, LIN9, NDUFB9, CENPF, DARS2, HORMAD1, NCSTN, SCNM1, KIF14, VPS45, ATAD2, NUF2, TAF2, GPHRA, WASHC5, IQGAP3, MCM10, GLMP, DTL, UBE2T, FOXM1, SDHC, KRTCAP2, LY6E, FH, PSMD4, DHTKD1, FZD6, TMEM14A, EMC2, MTBP, EGFR, MRPL13, DSCC1, GGH, MAL2, ARMC1, FIRRM
Column: 41467_2018_3283_MOESM6_ESM.xlsx-Supplementary_Data_4-Genes_Common_to_both_Approaches_n_45
Caption: correlated elevated gene expression in the first approach there was a substantial overlap with **4**  Supplementary Data 4

Genes (10): PTP4A3, MASTL, SEC61G, MYB, UBE2T, FZD6, ATAD2, PTK2, HORMAD1, NCSTN
Column: 41467_2018_3283_MOESM6_ESM.xlsx-Supplementary_Data_4-Top_10_Gene_List_n_10; 41467_2018_3283_MOESM9_ESM.xlsx-Supplementary_Data_7-Top_10; 41467_2018_3283_MOESM8_ESM.xlsx-Supplementary_Data_6-Unnamed_11
Caption: correlated elevated gene expression in the first approach there was a substantial overlap with **4**  Supplementary Data 4

Genes (7): PTP4A3, PTK2, SEC61G, MASTL, NCSTN, FZD6, UBE2T
Column: 41467_2018_3283_MOESM6_ESM.xlsx-Supplementary_Data_4-Passed_from_Top_10_Gene_Validation_n_7
Caption: correlated elevated gene expression in the first approach there was a substantial overlap with **4**  Supplementary Data 4

Genes (64): CHEK1, UBE2C, SELENBP1, EMC2, FOXM1, SLC50A1, KIF14, MYBL1, ANKMY2, LIN9, MMP12, RHNO1, ART3, TMEM14A, MTBP, SDHC, MGST3, NUF2, GPHRA, BUB1, FANCL, S100A9, NCAPD2, PFKP, NIPSNAP2, GABRP, NRBP2, MYBL2, EZH2, DCAF13, CTSS, FIRRM, ING4, KIFC1, TTK, IQGAP3, ZNF260, VPS45, GBA1, PTPRC, INTS7, CT83, PSMD4, COX20, RAD21, GNB4, SCYL3, PRKDC, IKBKB, NDRG1, PREP, MRPL13, EGFR, ELF5, ANKRD46, CENPF, CTSK, SPINT2, S100A7A, IL12RB2, TAF2, CDK5, DTL, BUB1B
Column: 41467_2018_3283_MOESM6_ESM.xlsx-Supplementary_Data_4-Passed_Primary_Functional_Validation_n_64; 41467_2018_3283_MOESM11_ESM.xlsx-Supplementary_Data_9-Unnamed_0
Caption: correlated elevated gene expression in the first approach there was a substantial overlap with **4**  Supplementary Data 4

Genes (30): COX20, CT83, TTK, MYBL2, GNB4, RAD21, ANKRD46, FANCL, CHEK1, VPS45, NDRG1, MRPL13, FOXM1, ING4, DTL, PFKP, S100A9, PSMD4, KIFC1, LIN9, GPHRA, BUB1, EMC2, PRKDC, GBA1, GABRP, SPINT2, NUF2, RHNO1, BUB1B
Column: 41467_2018_3283_MOESM6_ESM.xlsx-Supplementary_Data_4-Passed_Secondary_Validation_n_30
Caption: correlated elevated gene expression in the first approach there was a substantial overlap with **4**  Supplementary Data 4

Genes (37): FANCL, PTK2, UBE2T, ING4, CT83, PTP4A3, CHEK1, NUF2, SEC61G, BUB1B, GABRP, MRPL13, PRKDC, TTK, VPS45, ANKRD46, FZD6, SPINT2, GNB4, COX20, FOXM1, PSMD4, NCSTN, PFKP, S100A9, KIFC1, GPHRA, GBA1, DTL, RAD21, LIN9, RHNO1, NDRG1, MASTL, BUB1, MYBL2, EMC2
Column: 41467_2018_3283_MOESM6_ESM.xlsx-Supplementary_Data_4-Integrated_Gene_List_n_37
Caption: correlated elevated gene expression in the first approach there was a substantial overlap with **4**  Supplementary Data 4

Genes (130): NCSTN, BUB1B, RDH10, FZD6, BUB1, FH, SEC61G, GBA1, MMP12, KRTCAP2, UBE2T, DTL, TTK, NCAPD2, INTS7, CTSK, PRKDC, OTUD6B, TOP1MT, STMN1, TMEM65, SCNM1, ANKMY2, GGH, SPINT2, PFKP, SELENBP1, FBXO32, ART3, LY6E, GABRP, RGS4, DPY19L4, EGFR, TYMS, HORMAD1, NCAPG2, WASHC5, TAF2, S100A9, SDHC, S100A7A, CENPF, MGST3, GPHRA, EZH2, PDSS1, PLCH1, KIFC1, CPNE3, TM7SF3, SLC25A32, FOXM1, DARS2, EXT1, S100A1, COX20, APH1A, CT83, FIRRM, LIN9, MELK, SLC50A1, EXO1, ADGRG6, YWHAZ, TMCO1, GLMP, MYBL2, ASPM, NDRG1, PTPRC, NIPSNAP2, DECR1, GNB4, ZNF260, VPS45, RAD21, SCYL3, MYBL1, DCAF13, ESRP1, RHNO1, NIPAL2, ATAD2, MCM10, S100A8, CPLANE1, MYC, RGS1, ING4, MASTL, ELF5, PSMD4, ARMC1, IQGAP3, SULF1, IL12RB2, PHF20L1, NUF2, IKBKB, CTSS, KIF14, PTP4A3, SHC4, PREP, CDK5, MAL2, TMEM14A, LANCL2, EMC2, DERL1, NUDCD1, DSCC1, NRBP2, ARV1, NDUFB9, GSDMC, PABPC1, MTBP, MCMDC2, ANKRD46, PTK2, MYB, S100A7, MRPL13, DHTKD1, MSH2, FANCL, CHEK1
Column: 41467_2018_3283_MOESM7_ESM.xlsx-Supplementary_Data_5-HGNC
Caption: correlated elevated gene expression in the first approach there was a substantial overlap with 4**5**  Supplementary Data 5

Genes (124): MSH2, ARV1, CPLANE1, OTUD6B, EMC2, INTS7, NCAPD2, PREP, FOXM1, EXT1, TMCO1, EZH2, ELF5, RGS1, S100A7A, SCYL3, ANKMY2, MTBP, PDSS1, MELK, SLC50A1, RAD21, PABPC1, DHTKD1, MYC, MASTL, CDK5, MAL2, DERL1, CT83, S100A8, IL12RB2, LANCL2, STMN1, RGS4, MCMDC2, NDUFB9, NUF2, TM7SF3, CHEK1, CPNE3, DECR1, SEC61G, CENPF, DARS2, NDRG1, PTK2, GNB4, PTP4A3, GGH, NCSTN, IKBKB, FH, MRPL13, GABRP, LIN9, TTK, FIRRM, BUB1B, GLMP, LY6E, DCAF13, ART3, PFKP, TMEM14A, ADGRG6, DSCC1, BUB1, GSDMC, CTSS, RHNO1, NRBP2, MYB, ATAD2, YWHAZ, KIF14, SLC25A32, RDH10, NCAPG2, KRTCAP2, MCM10, IQGAP3, ASPM, SPINT2, CTSK, ESRP1, VPS45, TMEM65, COX20, SHC4, PHF20L1, GBA1, NIPAL2, SDHC, NIPSNAP2, DTL, ARMC1, SELENBP1, FZD6, PTPRC, NUDCD1, HORMAD1, MYBL1, FANCL, FBXO32, DPY19L4, S100A9, S100A7, MYBL2, UBE2T, ANKRD46, TOP1MT, S100A1, ING4, TAF2, PLCH1, MGST3, EXO1, PSMD4, SULF1, EGFR, TYMS, APH1A, WASHC5
Column: 41467_2018_3283_MOESM7_ESM.xlsx-Supplementary_Data_5-ENSG
Caption: correlated elevated gene expression in the first approach there was a substantial overlap with 4**5**  Supplementary Data 5

Genes (28): EMC2, RGS4, DCAF13, ARV1, MCMDC2, DSCC1, TAF2, DPY19L4, MTBP, TMCO1, MSH2, GABRP, MCM10, GNB4, KIFC1, ARMC1, ART3, RGS1, EXO1, NUDCD1, PDSS1, FANCL, BUB1, ADGRG6, CT83, SLC25A32, GGH, MELK
Column: 41467_2018_3283_MOESM8_ESM.xlsx-Supplementary_Data_6-Unnamed_1
Caption: the initial candidate screening experiment, each gene was silenced in a gene-specific subset of **6**  Supplementary Data 6

Genes (19): MAL2, ASPM, NCAPG2, MRPL13, CPLANE1, MYBL2, NDUFB9, OTUD6B, PHF20L1, FIRRM, TM7SF3, RHNO1, KIF14, ESRP1, GSDMC, PABPC1, DTL, INTS7, TTK
Column: 41467_2018_3283_MOESM8_ESM.xlsx-Supplementary_Data_6-Unnamed_3
Caption: the initial candidate screening experiment, each gene was silenced in a gene-specific subset of **6**  Supplementary Data 6

Genes (30): NCAPD2, PLCH1, ZNF260, ANKMY2, SULF1, STMN1, MYC, PSMD4, APH1A, PRKDC, NIPSNAP2, NUF2, ELF5, CTSK, SCNM1, LANCL2, EZH2, S100A7, LIN9, BUB1B, DERL1, FOXM1, NIPAL2, CENPF, PTPRC, DHTKD1, WASHC5, VPS45, GPHRA, CTSS
Column: 41467_2018_3283_MOESM8_ESM.xlsx-Supplementary_Data_6-Unnamed_5
Caption: the initial candidate screening experiment, each gene was silenced in a gene-specific subset of **6**  Supplementary Data 6

Genes (15): GLMP, LY6E, NDRG1, NRBP2, SDHC, KRTCAP2, FH, SPINT2, IL12RB2, MGST3, UBE2C, TOP1MT, GBA1, SHC4, DARS2
Column: 41467_2018_3283_MOESM8_ESM.xlsx-Supplementary_Data_6-Unnamed_7
Caption: the initial candidate screening experiment, each gene was silenced in a gene-specific subset of **6**  Supplementary Data 6

Genes (28): SLC50A1, SELENBP1, S100A7A, MYBL1, CDK5, SCYL3, FBXO32, DECR1, CHEK1, YWHAZ, MMP12, PREP, IQGAP3, TMEM14A, IKBKB, S100A9, EGFR, S100A8, ANKRD46, TYMS, PFKP, CPNE3, EXT1, TMEM65, ING4, RDH10, COX20, RAD21
Column: 41467_2018_3283_MOESM8_ESM.xlsx-Supplementary_Data_6-Unnamed_9
Caption: the initial candidate screening experiment, each gene was silenced in a gene-specific subset of **6**  Supplementary Data 6

Paper: PMC5849766
